Gene lists read by software from the paper's tables and supplementary files (Rummagene). Names were converted to human gene symbols, whatever the organism studied; row order is not kept.

Genes (111): RHOA MRAS C2 ZHX3 LIPA JCAD SHROOM3 PRKCE HNRNPD LPL ZC3HC1 STN1 CDH13 HNF1A COL6A3 PECAM1 PLCG2 SWAP70 CALCRL TDRKH KSR2 EDNRA CENPW FHL3 MAD2L1 MORN1 ATP1B1 CDC123 NGF TRIB1 FLT1 FNDC3B LOX PROCR ZNF827 LDLR FURIN C1S FOXC1 BMP1 NAT2 TMEM106B CETP HHAT ARHGAP42 ARHGEF26 SMAD3 VEGFA CDC25A LRP1 MCF2L HDGFL1 ANGPTL4 IL6R CXCL12 TMED10 MRPS6 PALLD LMOD1 FGD5 STAG1 HDAC9 KLF4 PLEKHG1 N4BP2L2 AGT HSD17B12 BCAS3 ADAMTS7 ACAA2 SNRPD2 MIA3 TSPAN14 PRDM16 PRIM2 SVEP1 SEMA5A ABO HOXC4 PARP12 BMAL1 IGF2R FN1 DAB2IP ARHGAP26 CCNL1 SERPINH1 ATP2B1 PHACTR1 MAD1L1 CCM2 TCF21 FIGN NOS3 TNS1 NCOA6 FGF5 ZFPM2 PCNX3 GOSR2 UNC5C NDUFA12 HTRA1 CFDP1 KCNK5 DNAJC13 MAP3K7CL ARID4A APOB PCSK9 ZNF831
Column: DC180709SupplementaryData3.xlsx-Sheet1-Unnamed_1; DC180709SupplementaryData2.xlsx-Sheet1-Unnamed_1
Caption: Supplementary Table 2

Paper: PMC6196830
